Paper: PMC7156859
Gene lists read by software from the paper's tables and supplementary files (Rummagene). Names were converted to human gene symbols, whatever the organism studied; row order is not kept.

Column: CAS-111-1417-s001.xlsx-Suppl_Table_S2-Unnamed_1
Caption: as controls; 4 samples were the ABC‐type, and 6 samples were the GCB‐type (Table **S1**)  TableS1‐S9  Click here for additional data file
Genes (93): MYLK, CASP3, STK26, TYMS, RBM5, SLC38A1, PTPN12, SELL, RNF138, C1S, SLC1A3, CDCA7, RBBP8, RPL22L1, COPS3, KIF11, TUG1, BTBD1, DUSP22, HLA-DQB1, ANGEL2, MFAP1, C11orf58, PSMD14, DPAGT1, MS4A1, ZRANB2, PEX11B, METAP1, ZMPSTE24, HLA-DOA, FDCSP, ZNF655, MALSU1, MPV17, LUM, HACD4, XPNPEP1, CSE1L, UBE2N, HLA-DMA, SAMD9L, G3BP2, CXCL9, SWAP70, F11R, WHAMM, CLU, ZNF664, HLA-DRA, HLA-DQA1, HTRA1, AFDN, ERBIN, OSBPL11, ANXA6, CMSS1, SPIB, GTPBP4, HLA-DRB5, PNRC2, ASAH1, IFITM1, PRKCH, EML4, COMMD3, VAMP7, SF3B3, UBQLN2, NCAPD2, DCPH1, SLC40A1, POLK, DNAJC10, UBE2Q2, PSIP1, PLA2G7, MRPS35, SEPTIN11, IRAG2, FAM76B, DR1, RAB18, ATP5IF1, MORC3, PIK3C2A, MIER1, SELENOH, COL6A1, ATRX, GLCCI1, RESF1, OGT

Column: CAS-111-1417-s001.xlsx-Supple_Table_S6-Unnamed_1
Caption: as controls; 4 samples were the ABC‐type, and 6 samples were the GCB‐type (Table **S1**)  TableS1‐S9  Click here for additional data file
Genes (88): DECR2, BEND4, NMT1, KBTBD8, DDB1, RCCD1, SACS, ZNF556, LCOR, CFAP251, NOM1, WDR90, IGSF10, E2F2, GRIN3B, RHOT2, DZIP3, NAA38, HSPA14, SFN, PSPC1, ACYP1, PARL, ASB9, MZT2B, GSTA4, NDUFV1, PVRIG, ZNF18, ABLIM1, RAB19, BZW2, WASF1, TCF3, KLHL7, SPATA24, CEP55, DEPP1, TM2D1, UBE2C, HEXIM2, STAT6, AIFM1, MICAL3, ZFP62, IFNB1, SLC25A6, MYRIP, METTL1, CHAF1A, CGNL1, NEURL4, SMYD4, AP5Z1, FADS1, SMC1A, ZNF385C, SP140, RTCA, GTF3C6, HPS4, TMEM109, RASSF1, BIK, ESD, TTC7B, PDCD2L, PXN, NDUFA10, TMEM200A, UGCG, SND1, SLC35F1, IPO8, MTAP, HDHD2, MAPK8IP3, CHD7, MRTO4, ZNF202, EPN1, CDK12, GTSF1, U2AF2, H2AZ2, SULT6B1, MRPS24, FA2H

Column: CAS-111-1417-s001.xlsx-Supple_Table_S7-Unnamed_1
Caption: as controls; 4 samples were the ABC‐type, and 6 samples were the GCB‐type (Table **S1**)  TableS1‐S9  Click here for additional data file
Genes (64): KLF1, ETV5, OTUD7A, SDK2, CNGA3, PIEZO2, LDLR, C19orf12, CYFIP1, TOM1L2, MLKL, FKBP1A, POU4F1, ZNF573, RPS20, OSBPL5, MYADM, HAS3, MARCHF1, KMT5B, LATS2, TRIP6, ZNF696, ADGRE2, FOXQ1, TM2D2, BEX3, ASB7, S100A1, FASTKD3, AXL, RNF6, HPS1, CATSPERB, PCDHGB4, RABGAP1L, GYPB, MT1H, ADAMTS8, EPB41L1, CIDEC, TXNRD1, GAS6, IL1RN, CD8B, SRCIN1, CHI3L1, ATP11A, ZNF787, MUC4, ADGRG4, TMEM147, VKORC1, WDR44, DLX4, INHBB, TCOF1, PHLDB1, C1orf54, PPP1R26, ACAD11, EVI5, POLN, ZNF490
